Gene lists read by software from the paper's tables and supplementary files (Rummagene). Names were converted to human gene symbols, whatever the organism studied; row order is not kept.

Genes (14): ACTG1, CDH23, COCH, GJB2, LOXHD1, MYO7A, OPA1, OTOF, PCDH15, PJVK, ROR1, SLC26A4, TIMM8A, TMPRSS3
Column: v1.xml-TABLE_1-Gene

Paper: PMC9237809
